Paper: PMC4395195
Source: Rummagene, which extracts columns of genes from supplementary tables. Genes are given as human symbols even where the study used another organism, and not in the table's order.

Column: jcmm0019-0806-sd8.doc-0-Patient_no
Caption: bank (cBMB-UKA, http://www.cbmb.rwth-aachen.de/) or the University Hospital of Heidelberg. Patients' characteristics are given in **Table S1**
Genes (7): ACKR2, C2, C3, C4A, DIO2, DIO3, MAB21L3
